Paper: PMC11490746
Source: Rummagene, which extracts columns of genes from supplementary tables. Genes are given as human symbols even where the study used another organism, and not in the table's order.

Column: mmc1.pdf-10-Ndst2
Genes (14): GLCE, HPSE, HS2ST1, HS3ST1, HS3ST2, HS3ST4, HS3ST5, HS3ST6, HS6ST1, HS6ST2, HS6ST3, IL10, IL1B, PTGES2

Column: mmc1.pdf-12-Ndst2
Genes (11): GLCE, HPSE, HS2ST1, HS3ST2, HS3ST3B1, HS3ST4, HS3ST5, HS3ST6, HS6ST1, HS6ST2, HS6ST3
